Paper: PMC9679157
Source: Rummagene, which extracts columns of genes from supplementary tables. Genes are given as human symbols even where the study used another organism, and not in the table's order.

Column: Table_8.XLSX-Sheet1-Genename
Caption: were novel_circ_0006589 (13), oar_miR_432 (31), and PRADC1 (12), respectively. Detailed results are given in **Supplementary Table S8**  Information of circRNA–miRNA–mRNA competing endogenous RNA (ceRNA) network  Click here for additional data file
Genes (28): TMEM106C, SLC5A5, ELOVL1, DPP3, PIM1, SLC5A9, VIPR1, DQX1, LARGE2, HS6ST3, TMEM214, TRAF3IP3, TMPRSS2, RAMP2, BDH1, SLC34A2, FZD5, CIDEA, SHMT2, PRADC1, KRTCAP3, LRP11, TRAPPC6A, SLC75A1, OVOL1, INSIG1, SLC35A2, SH3BP4

Column: Table_4.XLS-circRNA_description-gene_name
Caption: EL, and PL groups. Detailed information on the miRNA and circRNA is given in **Supplementary Table S4**  Detailed information of annotated miRNAs and circRNAs  Click here for additional data file
Genes (1269): UBAP2, ABCG2, G2E3, DCAF5, ZMYM4, TEX9, WAPL, ULK2, RIPK2, DIAPH2, BTBD8, PLIN2, HERC2, P3H1, DNAJC13, NFIB, PDPK1, CLEC16A, BZW1, PPP6R3, CAT, LRSAM1, CNTROB, PAK2, CWC27, RNF216, GTF2E2, CTNND1, FOXN2, DOCK8, NSD2, PRKCE, BBX, CAST, PRPSAP1, NHLRC3, BTBD9, ORC3, EML5, SUCO, GAPVD1, PSPC1, PTBP3, TSPAN13, DPYSL3, NUP205, MVB12B, NECTIN3, CEP85L, TCF12, RAP1B, TCF4, IARS2, STAG1, CRYBG1, IL27RA, GXYLT1, SPRED2, CARMIL1, TTC3, UBE2Z, BSPRY, NADK2, ATRX, CEP76, DHX15, LIMS1, CROT, SEMA3F, KATNIP, SERINC5, IVNS1ABP, PGAP1, TAX1BP1, SNX27, DHX8, MKLN1, KIF13A, XPO6, CCNK, TRPM7, NAPEPLD, FBXW4, ANKRD46, CEMIP2, CHEK2, RHPN2, POLR3B, ZC3H6, SND1, MYO9B, HAPSTR1, KIF3B, RNF121, MRPS31, EHBP1, NR2C1, BLTP1, CEP83, STT3A, PREX2, UPF2, TAF2, NIPBL, NSUN6, ITGB4, GOLPH3, SEC24A, SLC35F5, KIAA0586, SNX14, TOMM70, CWC22, KDM1B, LANCL1, TNRC6C, BMS1, HPS3, ZNF644, GLI3, FGD6, ERCC6L2, RFX3, GRHL2, ZC3H12C, METTL9, ARID2, CLPX, VPS13D, PARD3, CDK13, PGM2, MDN1, ASAP2, CCDC14, PRKDC, FBXW7, RAPH1, DYNC1H1, AGTPBP1, KIFAP3, SLC43A2, HACE1, CCDC93, INTS8, NAALADL2, XK, RTN4, EXOC6, ANO10, NDC1, GREB1, NSD1, ORC6, PALS1, CCDC191, HCFC2, BRD10, TMEM62, RUNX1T1, FAM135A, UBN2, KIDINS220, USP39, ZC3H11A, MTHFD1L, ECHDC3, OXR1, RPS6KA5, B4GALT1, ZWILCH, ANKIB1, TTC7B, LARP1B, SAMTOR, CUL2, PHF10, PMS1, FRYL, NOD1, RAB1A, VWA8, EEIG2, PDS5B, CLASP2, SYNCRIP, NMD3, PUS10, ELF2, EXOC2, PHLDB2, PHF3, ITGB8, RABGGTB, APPBP2, CRACDL, ACAP2, DENND1B, LCORL, SPRTN, PHTF1, ISM1, DNAJC16, COL14A1, MAST4, MACO1, RIPK1, DCLRE1C, FNIP1, USP3, EXOC6B, AIDA, TASOR2, CDK19, SIN3A, ZFYVE16, PGGT1B, EVI5, CEPT1, KDM6A, DNAAF9, ARHGAP26, SFMBT2, ATXN10, ZMYM5, STK10, ITGB1, GPAM, MAPK1, EFHD1, VAPA, RPS6KA6, REV3L, ARHGAP10, PITPNM2, PTPA, XYLT1, NUF2, CREBRF, AFDN, ATRNL1, CDK8, PDE3A, HOMER1, SWT1, ADAM9, SRP19, TET1, AMBRA1, GFOD2, FAM117B, ABL1, MSRB3, SCMH1, ADAP2, C5orf22, DISP1, OTUD3, SCRN3, NR3C1, MIGA1, IFFO1, DCAF6, MED13L, RNGTT, ADCY9, LMBR1, SLC15A4, TSPAN3, KCNK2, SLC25A24, TRDMT1, ARF4, APP, RPS6KC1, RSBN1L, INTU, ACBD3, SUCLG2, ATP2B1, COPB1, LRRFIP1, RPS6KA3, NRDC, CCDC6, BCL2L11, ZNF608, NFX1, TMEM67, P4HA2, PIK3C2A, SFMBT1, IL17RD, STK3, PPP1R13B, LRRC69, BRD7, GINM1, FMNL2, CACNA2D1, NR6A1, ECHDC1, FNDC3A, NF2, DCAF13, PLCE1, TSPAN15, VEZT, ZSWIM6, DNAJC1, API5, PSEN1, FBXO32, KRR1, GOLGA4, WDR44, SETD7, ITSN1, SCAF11, ARHGEF7, RYK, SETX, CEP162, SOBP, PRIM2, HOOK3, PUM1, KMT2C, WWOX, MEGF8, EIF5, ROR1, ITGA8, SLC6A6, FER, GTF2F2, PICALM, NAF1, ARID5B, CNOT6, CEP70, ADAM17, ARHGAP28, CENPC, FBXW8, B3GALNT2, AFTPH, CHD6, WDR48, SLC38A1, UBXN4, USP45, CEP63, UBP1, MITD1, ARFIP1, CCDC50, FGD5, MTFMT, SLC39A8, DZIP3, KIAA0753, FTO, ARFGEF1, RALGAPA1, UBE2Q2, PRKAA2, CUL5, RIMS2, CCDC18, YWHAB, ICA1, MLLT3, ASB7, RHEB, AMFR, STXBP3, CHORDC1, COG3, CPAP, WASL, SLC9A6, PRMT3, TNS3, CIT, OTUD6B, ATP2C1, UFL1, DYRK1A, RIF1, MCM9, TBCD, ACSS3, SATB1, ARL13B, ATP9A, KANSL1L, ITPKC, IDH2, UBR3, VPS13B, MTR, VPS72, BOC, RAPGEF1, NEIL3, FRY, REV1, GIGYF2, SMC6, CCDC30, REL, FAM13C, ERI3, ALMS1, SUGT1, ITPR1, MORC3, HEBP1, TGS1, SLC9A8, GSE1, PBX1, CPED1, ELAPOR1, TERF1, PHF20, ZC3H8, LONP2, SENP7, SPTLC3, SMG1, CAMSAP1, MTUS1, FRK, MTCL1, LPL, NUP153, MINDY3, GALNT1, RPS6KA1, CASP8, TMEM135, PLA2R1, NCAPD3, EFL1, SLC25A26, GALK2, FAT1, COL15A1, ZRSR2, IFT80, ARFGEF2, SCAPER, IMMP1L, KIAA0232, ARIH1, ACVR2A, CMYA5, NBEA, SYNE2, EHMT1, SLC22A16, ELF1, NDST1, APBB2, ZFAND1, SH3YL1, TRIM37, EPB41L4A, SCAF8, PRELID3A, IDE, GOLM2, PTPN13, ODR4, CAAP1, SOS2, STAU1, LSM14A, PARP11, YIPF5, KANSL1, CHSY1, LRIG1, DDX10, SEMA3A, RBM33, PDCD4, DIS3L2, FAM171A1, ZPBP, SBF2, NF1, MYO1E, LMBRD1, PARP8, VEGFC, ITPR2, FBXO38, ATP9B, CDC23, JAM2, TIPIN, ZFC3H1, ARHGAP6, LMNB1, MAP3K21, PPIP5K2, DENND4A, DYNC1I2, GOLGB1, WWC2, MAN2A1, NAA50, BRMS1L, EEFSEC, AXIN1, SLAIN2, SPPL2A, STRN3, EPB41, ZNF292, GPHN, IPO8, BDP1, NDFIP2, RAB28, NME7, DNAH7, POLR3E, TPP2, ASH1L, RNF38, NUP214, MDM4, COP1, CDK17, PLEKHA1, SLC35B3, STAT5B, ZC3HAV1, RNF13, ROCK1, NFATC2, SON, RRAS2, KIF14, DBT, LEO1, EPB41L2, MIB1, STAU2, NUMBL, PLPP1, POGZ, UBE3D, RSBN1, UBE4B, ARMC10, MTHFD2L, NAA35, PPT1, MSH3, SNX25, NEK3, ZCCHC24, CNOT6L, AAGAB, RREB1, RCOR3, MAPKAP1, HIPK1, STAM2, ITGAV, STT3B, AKIRIN2, TTC23, CPEB3, MYSM1, UBA5, ADAM12, DHTKD1, TOM1L1, PCM1, CDK5RAP2, TXNDC11, TBC1D14, SPIDR, PARG, RHOT1, PPIL4, TLK2, ATRN, ANKRD44, LEPR, FRA10AC1, ZNF148, ZNF532, FIG4, PDS5A, TARBP1, FBXO42, SETD3, SMARCA5, IFI44, PRMT2, TEAD1, TBC1D8, AFF2, INSR, TNPO1, IL1R1, DAB2, FAM228B, TBC1D12, SPPL3, LRCH1, METAP1, CNOT2, PHF21A, NEBL, PMS2, HEATR5A, SESTD1, CHD7, ATP10D, ZNF236, TBC1D5, SCARB1, ACADL, PHF8, PIK3CA, CDC42BPB, ZNF583, NAB1, RIC1, HIF1A, NBAS, KIN, PIP4K2A, LAMA2, TUFT1, MRS2, AGA, CAMSAP2, SLC30A7, AGPAT4, EIF4E3, UAP1, LRRCC1, PPP2R3A, LARGE1, RAB3GAP1, KCTD9, SPIRE1, ITSN2, HSDL2, DECR1, DNAI7, L2HGDH, SDCCAG8, ATXN2, KDM4C, PLCG2, CERT1, IPO11, PSD3, TRIT1, HTRA1, KDM5B, FH, ANKRD12, HNRNPR, OBI1, ATP2C2, GTF2E1, HECW2, ATP11C, DHRS3, HTT, TACC1, SENP6, LMTK2, FAM114A2, RPRD1B, MICAL3, ZNF84, USP34, KAT2B, PLCB1, ORC4, TNFRSF21, CCSER2, SLTM, ATM, TMEM50B, EPC1, CEP128, DNMBP, RAB6A, BAG1, PCCA, DNMT1, AASS, CYFIP1, RAB27B, RB1, PRDM4, UTRN, KLHL24, ERBIN, HEATR1, IGF2R, SCAMP1, TC2N, MAP2K4, OCLN, UBE2J1, MYOCD, CFLAR, DICER1, CFDP1, ARGLU1, GMDS, CEP120, UCK1, MARK3, ITGA4, HERC4, ZCCHC8, AKAP13, HDAC9, PHF14, ANXA4, ZNF461, LRP2, CEP112, MTFR1, PDE5A, NPAT, CGNL1, SLC25A27, GNPTAB, ASAP1, ARHGAP5, ATF6, ZFYVE9, MCU, EP300, CCDC149, LARP4, ADAMTS9, PCNX1, KAT7, GLT8D1, PEAK1, RHBDD1, RALBP1, PTK2, UNC13B, SMG6, EXTL3, ROCK2, KLHL5, BAZ2B, LETMD1, NEK7, MAPK14, RLIM, RANBP17, SPATS2L, PBRM1, CDC6, PGM5, ABCA6, GNB1, GNAQ, BRCC3, SESN3, PIK3R1, SPG21, INTS4, FMC1-LUC7L2, HNRNPLL, NUP35, NAV3, RPAP2, B3GLCT, DHRS7, VMP1, INTS10, LRCH3, CREB3L2, PANK2, ACACA, MEF2C, DCDC2, DENND4C, P4HA1, LVRN, BTAF1, MAP9, FGD4, ABCA5, UBE3C, PLEKHA5, TNPO3, ERC1, C1orf116, EXOC5, SLC25A14, DYNC1LI1, PANK3, NFATC3, RIC3, MBTD1, PPP3CC, ELK3, UBR1, IBTK, ZC4H2, RAB5C, WDR17, CSE1L, RUNX1, SCRN1, UBR5, SMPDL3A, SPIN1, TFB1M, EXOG, MGAT4A, STAT1, POFUT3, PTPRE, UGGT1, TMEM120B, DGKH, CHD9, NOAZFP, NUCB1, PRKAA1, FBXO11, SETDB2, TOR1B, TEC, RFX7, VIRMA, EIF2AK4, NCOR1, TRAK1, OGFOD1, BCL2L13, FANCL, DZIP1L, CCDC66, PRELID2, SAMD4A, BRWD1, ATE1, RASA2, NOSTRIN, SLK, ATG2B, AASDH, RBM5, INPP5F, IL33, CTSO, RGS10, MYO9A, RABGAP1L, KAT6B, CEP95, DDR2, TEKT3, EFNB2, TOP2B, ZEB1, SART3, CABLES1, GPR137B, RASA1, CDON, ADAMTS12, B4GALT6, ITCH, LIG3, USP13, TMLHE, RELCH, NEK1, SMAD5, PITPNB, SLC20A2, FKBP9, CCNY, MNS1, OXNAD1, COBLL1, MAPKAPK5, MRRF, CHM, APLP2, FOXK2, ARHGAP12, DLG1, GALNT3, ARID1B, DYNC2H1, MCF2L2, PTBP2, SPATA6, FARSA, FCHSD2, ZC3H7A, GFPT1, KIF3A, FAM13B, TNKS2, VPS8, HUWE1, FOXJ3, KIF1B, LMBRD2, AGO2, RMND5A, JCHAIN, TANC1, TM9SF3, STK4, PCSK7, XPO5, RICTOR, TASOR, LNPEP, PIK3C2G, COIL, RNF115, SMARCC1, OSBPL8, SCP2, NUFIP1, RUFY3, PTPN11, SLC4A7, SMC4, MYBL1, MCTP2, GATAD2A, EIF4G3, PTPRA, GUF1, CEP20, ZDHHC20, ARID1A, SNX13, DCP2, RTCA, SYNE1, CACHD1, EPB41L5, WAC, EIF3M, GYS1, PHC3, MRPS25, NEK9, BLTP3B, LAMC1, OPA1, VRK1, SEC23IP, RLF, PIEZO2, LTBP1, SGCE, GARRE1, FNBP1, SAFB2, WDR47, SBNO1, COMMD10, NARS2, EFR3A, FGFR2, EOGT, PTPRM, NGLY1, CACUL1, RAB10, G3BP1, RAD51C, NFIX, MID2, BCO2, SFXN5, ZNF618, RAB23, INPP4B, ERO1B, RBM6, BRD4, KALRN, SAV1, GFM1, ARID4A, AKT3, HERC1, THADA, SLC9A7, TPD52, CSPP1, USP31, ATL3, MAPK8, AKAP7, ADAM10, COPS4, APAF1, EXOSC8, UBR2, CADPS2, TRPS1, ITGAL, DCUN1D1, UGP2, GRK3, BIRC6, ALG5, OSMR, ATP8B1, KTN1, PRRC1, TBK1, MEF2A, KIAA1958, DLC1, SLC41A2, PIKFYVE, ARHGEF28, QTMAN, MAN1A2, QKI, CPSF6, PLXNC1, MIER1, VPS13C, GBE1, PKP4, CREBBP, VRK2, TNRC6B, CCDC15, MICU3, HERPUD2, MBD2, PSMA6, ODAD2, TGFBR3, NUP98, PTPN14, GLUD1, SEC16B, DOCK7, EPHX1, VPS41, MLLT10, CTDSPL2, LRRC40, IPMK, DOCK1, USO1, IFT74, ODF2L, PPA2, LAMA4, SPATA7, UQCC1, CREBL2, LALBA, BAZ1A, ITGA6, TMTC2, TMEM39A, PJA2, VASH1, NCOA6, RAB12, VTI1A, SLF1, NVL, SIK3, BLTP3A, LRBA, KIAA0319L, VPS50, USP25, TFRC, SLC38A6, RABGAP1, LUZP1, TBC1D31, CACNB2, FYCO1, IST1, KIF13B, TRIP12, GPR107, PMPCB, USP4, LMO7, LMAN2, RABEP1, ZMYND11, LPGAT1, ATAD2B, SUDS3, TM2D1, CHD1, INTS2, HIPK2, NUCKS1, SLC25A16, ITGB6, LEMD3, CCSER1, ADGRL2, ZNF638, QDPR, MOB1B, SNW1, ATAD1, PIAS1, TLK1, GCFC2, NCKAP1, VPS37A, XDH, ZC3H13, KIF27, TMTC3, INTS12, RRAGB, RNF128, PROX1, APOOL, KCTD10, RCBTB1, GFM2, MET, PPP2R5A, RNF169, SMAD4, DOCK10, PNISR, ZBTB40, ZC3HC1, GFRA2, INTS6L, EYA3, RASAL2, PTPRK, FCHO2, ERBB3, SRPRB, INTS13, GMPS, SMCHD1, XPOT, NGEF, CCP110, DNM1L, PPHLN1, COG5, HADH, RASEF, RAPGEF2, HADHA, ANGEL2, BBS9, XPA, PDSS1, ARAP2, DNMT3A, DYM, MAP3K5, RSF1, DPY19L4, SEC63, RPAP3, USP47, ZCCHC4, PML, MAP4K5, SYNJ1, PAN3, SUPT3H, MTREX, SKIC3, RILPL1, PPFIA1, ADAMTS5, ZDHHC17, FHIP2A, DPP8, PARD3B, SF3B1, OTULINL, PHKB, NEDD4L, A2ML1, VPS54, SLC71A1, NSRP1, WDR11, ADK, TIPRL, MAL2, AGPS, ZMYM6, COQ2, LRP6, NSD3, ATF7IP, TUT4, ITFG1, FASTKD2, REPS2, GPCPD1, CDC42BPA, SRPK2, SLC28A3, CLMN, ATP6V0A2, PLCL1, CDH1, NUDCD1, VPS35, PRLR, OTULIN, FAM185A, RELL1, SLC12A2, KDM5C, UBA6, ANKRD13C, DOCK4, SAE1, RPRD2, EIF3E, TMEM131L, PPP1R21, ZCCHC7, SETD5, AEBP2, FANCM, SRBD1, GAK, COG7, SH3GLB1, ZNF462, EPS15, MAP3K2, MTMR2, SPAG1, FANCC, CNTLN
